Paper: PMC6212746
Source: Rummagene, which extracts columns of genes from supplementary tables. Genes are given as human symbols even where the study used another organism, and not in the table's order.

Column: ajas-31-12-1980.nxml--Gene_name
Caption: applied to estimate the possible effects of the stabilizing residues on protein functions for 3**4**  Forty-six non-synonymous SNPs with strong effects on protein functions based on SIFT and Polyphen-2FAM180BENSSSCG00000013821ENSSSCG00000013822ENSSSCG00000013819ENSSSCG00000014078ANKRD31ANKDD1BTAPBPLDMBT1ENSSSCG00000027618ATP8A1OVCH2TRIM3MOGAT2THAP12KDELC2EXPH5ENSSSCG00000026119ENSSSCG00000015182ENSSSCG00000028463GJD4CCDC168MARCH10WHSC1L1CWC27ENSSSCG00000007337
Genes (32): ANKDD1B, ANKRD31, ARHGAP20, ATM, ATP8A1, BIN2, DMBT1, ELMOD1, EXPH5, FAM180B, GAB2, HPX, MCOLN1, MCOLN2, MELK, MOGAT2, NCAPD2, OVCH2, PCNX1, PLA2G6, PLD4, PLG, POGLUT3, SDK1, SMPD1, TAC3, TAPBPL, THAP12, TRIM3, VAMP1, ZBTB39, ZFPL1

Column: ajas-31-12-1980.nxml--Gene_name_1
Genes (31): ASH2L, CCDC66, CCL1, CCL23, CD93, CST7, CSTL1, CWC27, DDHD2, DDX51, DEFB116, DEFB119, DENND1B, DMTF1, DNAI2, EP400, GJD4, GZF1, JCAD, KIF20B, LETM2, LRTM3, MAPT, MARCHF10, NAPB, NOC4L, NSD3, OSBP2, PTPRC, SHPK, SPNS3

Column: ajas-31-12-1980.nxml--Gene
Genes (17): ANKDD1B, ANKRD31, ATP8A1, CWC27, DMBT1, EXPH5, FAM180B, GJD4, LRTM3, MARCHF10, MOGAT2, NSD3, OVCH2, POGLUT3, TAPBPL, THAP12, TRIM3
